Gene lists read by software from the paper's tables and supplementary files (Rummagene). Names were converted to human gene symbols, whatever the organism studied; row order is not kept.

Genes (7): CD99 FGA FN1 IGF2 ITIH1 PROC TNFRSF10D
Column: ijms-24-05402.nxml--Gene_Symbol
Caption: spectral analysis step resulted in a final list of 17 high confidence glycopeptide identifications (**Table 1**)  List of 17 O-linked glycopeptides identified by CE-MS/MS-based urinary glycopeptidomics analysis. The peptide frequency of detection (%) and abundance distribution in the Human urinary proteome database (n = 3810) are provided(%)IGF2PROCITIH1FGACD99FN1TNFRSF10D

Paper: PMC10048973
